Gene lists read by software from the paper's tables and supplementary files (Rummagene). Names were converted to human gene symbols, whatever the organism studied; row order is not kept.

Genes (6): TP53, SPARC, INHBA, ERBB2, MMP11, PDGFRB
Column: cancers-14-04427.nxml--Gene
Caption: SPARC, ERBB2, INHBA, MMP11, TP53, and PDGFRB (six genes) were identified as candidate biomarkers (**Table 3**)  The candidate risk stratification markers identified by qPCR analysisHazard RatioSPARCERBB2INHBAMMP11TP53PDGFRB

Paper: PMC9497152
